Source: Rummagene, which extracts columns of genes from supplementary tables. Genes are given as human symbols even where the study used another organism, and not in the table's order.

Genes (1634): ADNP, ADNP2, AEBP2, AFF1, AFF2, AFF3, AFF4, AHCTF1, AHR, AHRR, AIRE, AKNA, ALX1, ALX3, ALX4, ANHX, ANKRD30A, AR, ARGFX, ARID1A, ARID1B, ARID2, ARID3A, ARID3B, ARID3C, ARID4A, ARID4B, ARID5A, ARID5B, ARNT, ARNT2, ARX, ASCL1, ASCL2, ASCL3, ASCL4, ASCL5, ATF1, ATF2, ATF3, ATF4, ATF5, ATF6, ATF6B, ATF7, ATMIN, ATOH1, ATOH7, ATOH8, BACH1, BACH2, BARHL1, BARHL2, BARX1, BARX2, BATF, BATF2, BATF3, BAZ2A, BAZ2B, BBX, BCL11A, BCL11B, BCL6, BCL6B, BCLAF1, BHLHA15, BHLHA9, BHLHE22, BHLHE23, BHLHE40, BHLHE41, BLZF1, BMAL1, BMAL2, BNC1, BNC2, BORCS8-MEF2B, BSX, CAMTA1, CAMTA2, CAPN15, CARF, CARHSP1, CASZ1, CBFB, CC2D1A, CCDC169-SOHLH2, CCDC88A, CDC5L, CDIP1, CDX1, CDX2, CDX4, CEBPA, CEBPB, CEBPD, CEBPE, CEBPG, CEBPZ, CENPA, CENPS, CENPT, CENPX, CIC, CIZ1, CLOCK, CNBP, CPEB1, CPHXL, CREB1, CREB3, CREB3L1, CREB3L2, CREB3L3, CREB3L4, CREB5, CREBL2, CREBRF, CREBZF, CREM, CRX, CSDC2, CSDE1, CSRNP1, CSRNP2, CSRNP3, CTCF, CTCFL, CUX1, CUX2, DACH1, DACH2, DBP, DBX1, DBX2, DDIT3, DEAF1, DLX1, DLX2, DLX3, DLX4, DLX5, DLX6, DMBX1, DMRT1, DMRT2, DMRT3, DMRTA1, DMRTA2, DMRTB1, DMRTC1, DMRTC1B, DMRTC2, DMTF1, DNAJC1, DNAJC2, DPRX, DRGX, DUX4, DUXA, DUXB, E2F1, E2F2, E2F3, E2F4, E2F5, E2F6, E2F7, E2F8, E4F1, EBF1, EBF2, EBF3, EBF4, EGR1, EGR2, EGR3, EGR4, EHF, ELF1, ELF2, ELF3, ELF4, ELF5, ELK1, ELK3, ELK4, EMX1, EMX2, EN1, EN2, EOMES, EPAS1, ERF, ERG, ESR1, ESR2, ESRRA, ESRRB, ESRRG, ESX1, ETS1, ETS2, ETV1, ETV2, ETV3, ETV3L, ETV4, ETV5, ETV6, ETV7, EVX1, EVX2, FAM170A, FERD3L, FEV, FEZF1, FEZF2, FIGLA, FIZ1, FLI1, FOS, FOSB, FOSL1, FOSL2, FOXA1, FOXA2, FOXA3, FOXB1, FOXB2, FOXC1, FOXC2, FOXD1, FOXD2, FOXD3, FOXD4, FOXD4L1, FOXD4L3, FOXD4L4, FOXD4L5, FOXD4L6, FOXE1, FOXE3, FOXF1, FOXF2, FOXG1, FOXH1, FOXI1, FOXI2, FOXI3, FOXJ1, FOXJ2, FOXJ3, FOXK1, FOXK2, FOXL1, FOXL2, FOXM1, FOXN1, FOXN2, FOXN3, FOXN4, FOXO1, FOXO3, FOXO4, FOXO6, FOXP1, FOXP2, FOXP3, FOXP4, FOXQ1, FOXR1, FOXR2, FOXS1, GABPA, GABPB1, GABPB2, GATA1, GATA2, GATA3, GATA4, GATA5, GATA6, GATAD1, GATAD2A, GATAD2B, GBX1, GBX2, GCFC2, GCM1, GCM2, GFI1, GFI1B, GLI1, GLI2, GLI3, GLI4, GLIS1, GLIS2, GLIS3, GLMP, GMEB1, GMEB2, GON4L, GPBP1, GPBP1L1, GRHL1, GRHL2, GRHL3, GSC, GSC2, GSX1, GSX2, GTF2I, GTF2IRD1, GTF2IRD2, GTF2IRD2B, GTF3A, GZF1, HAND1, HAND2, HBP1, HDX, HELT, HES1, HES2, HES3, HES4, HES5, HES6, HES7, HESX1, HEY1, HEY2, HEYL, HHEX, HIC1, HIC2, HIF1A, HIF3A, HINFP, HIVEP1, HIVEP2, HIVEP3, HLF, HLX, HMBOX1, HMG20A, HMG20B, HMGA1, HMGA2, HMGB1, HMGB2, HMGB3, HMGB4, HMGXB3, HMGXB4, HMX1, HMX2, HMX3, HNF1A, HNF1B, HNF4A, HNF4G, HOMEZ, HOPX, HOXA1, HOXA10, HOXA11, HOXA13, HOXA2, HOXA3, HOXA4, HOXA5, HOXA6, HOXA7, HOXA9, HOXB1, HOXB13, HOXB2, HOXB3, HOXB4, HOXB5, HOXB6, HOXB7, HOXB8, HOXB9, HOXC10, HOXC11, HOXC12, HOXC13, HOXC4, HOXC5, HOXC6, HOXC8, HOXC9, HOXD1, HOXD10, HOXD11, HOXD12, HOXD13, HOXD3, HOXD4, HOXD8, HOXD9, HSF1, HSF2, HSF4, HSF5, HSFX1, HSFX2, HSFX3, HSFX4, HSFY1, HSFY2, ID1, ID2, ID3, ID4, IKZF1, IKZF2, IKZF3, IKZF4, IKZF5, INSM1, INSM2, IRF1, IRF2, IRF3, IRF4, IRF5, IRF6, IRF7, IRF8, IRF9, IRX1, IRX2, IRX3, IRX4, IRX5, IRX6, ISL1, ISL2, ISX, JARID2, JAZF1, JDP2, JUN, JUNB, JUND, KHSRP, KIAA1549, KLF1, KLF10, KLF11, KLF12, KLF13, KLF14, KLF15, KLF16, KLF17, KLF18, KLF2, KLF3, KLF4, KLF5, KLF6, KLF7, KLF8, KLF9, KMT2C, KRABD5, L3MBTL1, L3MBTL3, L3MBTL4, LBX1, LBX2, LCOR, LCORL, LEF1, LEUTX, LHX1, LHX2, LHX3, LHX4, LHX5, LHX6, LHX8, LHX9, LIN28A, LIN28B, LITAF, LMX1A, LMX1B, LRRFIP1, LRRFIP2, LTF, LYAR, LYL1, MAEL, MAF, MAF1, MAFA, MAFB, MAFF, MAFG, MAFK, MAX, MAZ, MBD1, MBD2, MBD3, MBD4, MECOM, MECP2, MEF2A, MEF2B, MEF2C, MEF2D, MEIOSIN, MEIS1, MEIS2, MEIS3, MEOX1, MEOX2, MESP1, MESP2, MGA, MIDEAS, MIER1, MIER3, MIS18BP1, MITF, MIXL1, MKX, MLLT10, MLX, MLXIP, MLXIPL, MNT, MNX1, MSC, MSGN1, MSX1, MSX2, MTA1, MTA2, MTA3, MTF1, MXD1, MXD3, MXD4, MXI1, MYB, MYBL1, MYBL2, MYC, MYCL, MYCN, MYEF2, MYF5, MYF6, MYNN, MYOD1, MYOG, MYRF, MYRFL, MYSM1, MYT1, MYT1L, MZF1, NANOG, NANOGNB, NANOGP8, NCOA1, NCOR1, NCOR2, NEUROD1, NEUROD2, NEUROD4, NEUROD6, NEUROG1, NEUROG2, NEUROG3, NFAT5, NFATC1, NFATC2, NFATC3, NFATC4, NFE2, NFE2L1, NFE2L2, NFE2L3, NFIA, NFIB, NFIC, NFIL3, NFIX, NFKB1, NFKB2, NFRKB, NFX1, NFXL1, NFYA, NFYB, NFYC, NHLH1, NHLH2, NKRF, NKX1-1, NKX1-2, NKX2-1, NKX2-2, NKX2-3, NKX2-4, NKX2-5, NKX2-6, NKX2-8, NKX3-1, NKX3-2, NKX6-1, NKX6-2, NKX6-3, NME2, NOBOX, NOTO, NPAS1, NPAS2, NPAS3, NPAS4, NR0B1, NR0B2, NR1D1, NR1D2, NR1H2, NR1H3, NR1H4, NR1I2, NR1I3, NR2C1, NR2C2, NR2E1, NR2E3, NR2F1, NR2F2, NR2F6, NR3C1, NR3C2, NR4A1, NR4A2, NR4A3, NR5A1, NR5A2, NR6A1, NRF1, NRL, NSD2, OLIG1, OLIG2, OLIG3, ONECUT1, ONECUT2, ONECUT3, OSR1, OSR2, OTP, OTX1, OTX2, OVOL1, OVOL2, OVOL3, PARP12, PATZ1, PAX1, PAX2, PAX3, PAX4, PAX5, PAX6, PAX7, PAX8, PAX9, PAXBP1, PBRM1, PBX1, PBX2, PBX3, PBX4, PDX1, PEG3, PGR, PHB1, PHOX2A, PHOX2B, PHTF1, PIAS1, PIAS2, PIAS3, PIAS4, PITX1, PITX2, PITX3, PKNOX1, PKNOX2, PLAG1, PLAGL1, PLAGL2, PLEK, PLSCR1, PMS1, POU1F1, POU2F1, POU2F2, POU2F3, POU3F1, POU3F2, POU3F3, POU3F4, POU4F1, POU4F2, POU4F3, POU5F1, POU5F1B, POU5F2, POU6F1, POU6F2, PPARA, PPARD, PPARG, PRDM1, PRDM10, PRDM11, PRDM12, PRDM13, PRDM14, PRDM15, PRDM16, PRDM2, PRDM4, PRDM5, PRDM6, PRDM8, PRDM9, PREB, PROP1, PROX1, PROX2, PRRX1, PRRX2, PTF1A, PURA, PURB, PURG, RAG1, RARA, RARB, RARG, RAX, RAX2, RBAK, RBCK1, RBPJ, RBPJL, RCOR1, RCOR2, RCOR3, REL, RELA, RELB, REPIN1, RERE, REST, RFX1, RFX2, RFX3, RFX4, RFX5, RFX6, RFX7, RFX8, RFXANK, RHOXF1, RHOXF2, RHOXF2B, RLF, RORA, RORB, RORC, RREB1, RUNX1, RUNX2, RUNX3, RXRA, RXRB, RXRG, SALL1, SALL2, SALL3, SALL4, SAMD11, SATB1, SATB2, SCRT1, SCRT2, SCX, SEBOX, SETBP1, SETDB1, SETDB2, SFPQ, SHOX, SHOX2, SIM1, SIM2, SIX1, SIX2, SIX3, SIX4, SIX5, SIX6, SLC2A4RG, SMAD1, SMAD2, SMAD3, SMAD4, SMAD5, SMAD6, SMAD7, SMAD9, SMARCA1, SMARCAL1, SMARCC1, SMARCC2, SMARCE1, SNAI1, SNAI2, SNAI3, SNAPC4, SOHLH1, SOHLH2, SON, SOX1, SOX10, SOX11, SOX12, SOX13, SOX14, SOX15, SOX17, SOX18, SOX2, SOX21, SOX3, SOX30, SOX4, SOX5, SOX6, SOX7, SOX8, SOX9, SP1, SP100, SP110, SP140, SP140L, SP2, SP3, SP4, SP5, SP6, SP7, SP8, SP9, SPDEF, SPI1, SPIB, SPIC, SPZ1, SREBF1, SREBF2, SRF, SRY, SSRP1, ST18, STAT1, STAT2, STAT3, STAT4, STAT5A, STAT5B, STAT6, SUB1, TADA2A, TADA2B, TAL1, TAL2, TAX1BP1, TBR1, TBX1, TBX10, TBX15, TBX18, TBX19, TBX2, TBX20, TBX21, TBX22, TBX3, TBX4, TBX5, TBX6, TBXT, TCF12, TCF15, TCF19, TCF21, TCF23, TCF24, TCF25, TCF3, TCF4, TCF7, TCF7L1, TCF7L2, TCFL5, TEAD1, TEAD2, TEAD3, TEAD4, TEF, TERB1, TERF1, TERF2, TET2, TFAM, TFAP2A, TFAP2B, TFAP2C, TFAP2D, TFAP2E, TFAP4, TFB1M, TFCP2, TFCP2L1, TFDP1, TFDP2, TFDP3, TFE3, TFEB, TFEC, TGIF1, TGIF2, TGIF2LX, TGIF2LY, THAP1, THAP10, THAP11, THAP12, THAP2, THAP3, THAP4, THAP5, THAP6, THAP7, THAP8, THAP9, THRA, THRB, THYN1, TLX1, TLX2, TLX3, TMF1, TOX, TOX2, TOX3, TOX4, TP53, TP63, TP73, TPRX1, TRERF1, TRPS1, TSC22D1, TSC22D2, TSC22D3, TSC22D4, TSHZ1, TSHZ2, TSHZ3, TTF1, TUB, TULP1, TULP2, TULP3, TULP4, TWIST1, TWIST2, UBP1, UBTF, UBTFL1, UNCX, USF1, USF2, USF3, VAX1, VAX2, VDR, VENTX, VEZF1, VSX1, VSX2, WDHD1, WIZ, WT1, XBP1, XPA, YBX1, YBX2, YBX3, YEATS4, YY1, YY2, ZBED1, ZBED2, ZBED3, ZBED4, ZBED5, ZBED6, ZBTB1, ZBTB10, ZBTB11, ZBTB12, ZBTB14, ZBTB16, ZBTB17, ZBTB18, ZBTB2, ZBTB20, ZBTB21, ZBTB22, ZBTB24, ZBTB25, ZBTB26, ZBTB3, ZBTB32, ZBTB33, ZBTB34, ZBTB35, ZBTB37, ZBTB38, ZBTB39, ZBTB4, ZBTB40, ZBTB41, ZBTB42, ZBTB43, ZBTB44, ZBTB45, ZBTB46, ZBTB47, ZBTB48, ZBTB49, ZBTB5, ZBTB6, ZBTB7A, ZBTB7B, ZBTB7C, ZBTB8A, ZBTB8B, ZEB1, ZEB2, ZFAT, ZFHX2, ZFHX3, ZFHX4, ZFP1, ZFP14, ZFP2, ZFP28, ZFP3, ZFP30, ZFP36L1, ZFP36L2, ZFP37, ZFP41, ZFP42, ZFP57, ZFP62, ZFP64, ZFP69, ZFP69B, ZFP82, ZFP90, ZFP91, ZFP92, ZFPM1, ZFPM2, ZFTA, ZFX, ZFY, ZGLP1, ZGPAT, ZHX1, ZHX2, ZHX3, ZIC1, ZIC2, ZIC3, ZIC4, ZIC5, ZIK1, ZIM2, ZIM3, ZKSCAN1, ZKSCAN2, ZKSCAN3, ZKSCAN4, ZKSCAN5, ZKSCAN7, ZKSCAN8, ZMIZ1, ZMIZ2, ZNF10, ZNF100, ZNF101, ZNF107, ZNF112, ZNF114, ZNF117, ZNF12, ZNF121, ZNF124, ZNF132, ZNF133, ZNF134, ZNF135, ZNF136, ZNF138, ZNF14, ZNF140, ZNF141, ZNF142, ZNF143, ZNF146, ZNF148, ZNF154, ZNF155, ZNF157, ZNF16, ZNF160, ZNF165, ZNF169, ZNF17, ZNF174, ZNF175, ZNF177, ZNF18, ZNF180, ZNF181, ZNF182, ZNF184, ZNF189, ZNF19, ZNF195, ZNF197, ZNF2, ZNF20, ZNF200, ZNF202, ZNF205, ZNF207, ZNF208, ZNF211, ZNF212, ZNF213, ZNF214, ZNF215, ZNF217, ZNF219, ZNF22, ZNF221, ZNF222, ZNF223, ZNF224, ZNF225, ZNF226, ZNF227, ZNF229, ZNF23, ZNF230, ZNF232, ZNF233, ZNF234, ZNF235, ZNF236, ZNF239, ZNF24, ZNF248, ZNF25, ZNF250, ZNF251, ZNF253, ZNF254, ZNF256, ZNF257, ZNF26, ZNF260, ZNF263, ZNF264, ZNF266, ZNF267, ZNF268, ZNF273, ZNF274, ZNF275, ZNF276, ZNF277, ZNF28, ZNF280A, ZNF280B, ZNF280C, ZNF280D, ZNF281, ZNF282, ZNF283, ZNF284, ZNF285, ZNF286A, ZNF287, ZNF292, ZNF296, ZNF3, ZNF30, ZNF300, ZNF302, ZNF304, ZNF311, ZNF316, ZNF317, ZNF318, ZNF319, ZNF32, ZNF320, ZNF322, ZNF324, ZNF324B, ZNF326, ZNF329, ZNF331, ZNF333, ZNF334, ZNF335, ZNF337, ZNF33A, ZNF33B, ZNF34, ZNF341, ZNF343, ZNF345, ZNF347, ZNF35, ZNF350, ZNF354A, ZNF354B, ZNF354C, ZNF358, ZNF362, ZNF366, ZNF367, ZNF37A, ZNF382, ZNF383, ZNF384, ZNF385A, ZNF385B, ZNF391, ZNF394, ZNF395, ZNF396, ZNF397, ZNF398, ZNF404, ZNF407, ZNF408, ZNF41, ZNF410, ZNF414, ZNF415, ZNF416, ZNF417, ZNF418, ZNF419, ZNF420, ZNF423, ZNF425, ZNF426, ZNF429, ZNF43, ZNF430, ZNF431, ZNF432, ZNF433, ZNF436, ZNF438, ZNF439, ZNF44, ZNF440, ZNF441, ZNF442, ZNF443, ZNF444, ZNF445, ZNF446, ZNF449, ZNF45, ZNF454, ZNF460, ZNF461, ZNF462, ZNF467, ZNF468, ZNF469, ZNF470, ZNF471, ZNF473, ZNF479, ZNF48, ZNF480, ZNF483, ZNF484, ZNF485, ZNF486, ZNF487, ZNF488, ZNF490, ZNF491, ZNF492, ZNF493, ZNF496, ZNF497, ZNF500, ZNF501, ZNF502, ZNF503, ZNF506, ZNF507, ZNF510, ZNF511, ZNF512, ZNF512B, ZNF513, ZNF514, ZNF516, ZNF517, ZNF518A, ZNF518B, ZNF519, ZNF521, ZNF524, ZNF525, ZNF526, ZNF527, ZNF528, ZNF529, ZNF530, ZNF532, ZNF534, ZNF536, ZNF540, ZNF541, ZNF543, ZNF544, ZNF546, ZNF547, ZNF548, ZNF549, ZNF550, ZNF551, ZNF552, ZNF554, ZNF555, ZNF556, ZNF557, ZNF558, ZNF559, ZNF559-ZNF177, ZNF560, ZNF561, ZNF562, ZNF563, ZNF564, ZNF565, ZNF566, ZNF567, ZNF568, ZNF569, ZNF57, ZNF570, ZNF571, ZNF572, ZNF573, ZNF574, ZNF575, ZNF576, ZNF577, ZNF578, ZNF579, ZNF580, ZNF581, ZNF582, ZNF583, ZNF584, ZNF585A, ZNF585B, ZNF586, ZNF587, ZNF587B, ZNF589, ZNF592, ZNF594, ZNF595, ZNF596, ZNF597, ZNF599, ZNF600, ZNF605, ZNF606, ZNF607, ZNF608, ZNF609, ZNF610, ZNF611, ZNF613, ZNF614, ZNF615, ZNF616, ZNF618, ZNF619, ZNF620, ZNF621, ZNF622, ZNF623, ZNF624, ZNF625, ZNF626, ZNF627, ZNF628, ZNF629, ZNF630, ZNF639, ZNF641, ZNF644, ZNF646, ZNF648, ZNF649, ZNF652, ZNF653, ZNF654, ZNF655, ZNF658, ZNF66, ZNF660, ZNF662, ZNF664, ZNF665, ZNF667, ZNF668, ZNF669, ZNF670, ZNF671, ZNF672, ZNF674, ZNF675, ZNF676, ZNF677, ZNF678, ZNF679, ZNF680, ZNF681, ZNF682, ZNF683, ZNF684, ZNF687, ZNF688, ZNF689, ZNF69, ZNF691, ZNF692, ZNF695, ZNF696, ZNF697, ZNF699, ZNF7, ZNF70, ZNF700, ZNF701, ZNF704, ZNF705A, ZNF705B, ZNF705D, ZNF705G, ZNF706, ZNF707, ZNF708, ZNF709, ZNF71, ZNF710, ZNF711, ZNF713, ZNF714, ZNF716, ZNF717, ZNF718, ZNF721, ZNF723, ZNF724, ZNF726, ZNF727, ZNF728, ZNF729, ZNF730, ZNF732, ZNF735, ZNF736, ZNF737, ZNF74, ZNF740, ZNF746, ZNF747, ZNF749, ZNF750, ZNF75A, ZNF75D, ZNF76, ZNF761, ZNF763, ZNF764, ZNF765, ZNF766, ZNF768, ZNF77, ZNF770, ZNF771, ZNF772, ZNF773, ZNF774, ZNF775, ZNF776, ZNF777, ZNF778, ZNF780A, ZNF780B, ZNF782, ZNF783, ZNF784, ZNF785, ZNF786, ZNF787, ZNF789, ZNF79, ZNF790, ZNF791, ZNF792, ZNF793, ZNF799, ZNF8, ZNF80, ZNF800, ZNF805, ZNF808, ZNF81, ZNF813, ZNF814, ZNF816, ZNF821, ZNF823, ZNF827, ZNF829, ZNF83, ZNF831, ZNF835, ZNF836, ZNF837, ZNF84, ZNF841, ZNF844, ZNF845, ZNF846, ZNF85, ZNF850, ZNF852, ZNF853, ZNF860, ZNF865, ZNF875, ZNF878, ZNF879, ZNF880, ZNF883, ZNF888, ZNF891, ZNF90, ZNF91, ZNF92, ZNF93, ZNF98, ZNF99, ZNFX1, ZSCAN1, ZSCAN10, ZSCAN12, ZSCAN16, ZSCAN18, ZSCAN2, ZSCAN20, ZSCAN21, ZSCAN22, ZSCAN23, ZSCAN25, ZSCAN26, ZSCAN29, ZSCAN30, ZSCAN31, ZSCAN32, ZSCAN4, ZSCAN5A, ZSCAN5B, ZSCAN5C, ZSCAN9, ZXDA, ZXDB, ZXDC
Column: 41598_2025_86114_MOESM2_ESM.xlsx-SFARI_RBP_TF_gene_list-Transcription_Factor__hsaTFDB

Genes (1638): ADNP, ADNP2, AEBP2, AFF1, AFF2, AFF3, AFF4, AHCTF1, AHR, AHRR, AIRE, AKNA, ALX1, ALX3, ALX4, ANHX, ANKRD30A, AR, ARGFX, ARID1A, ARID1B, ARID2, ARID3A, ARID3B, ARID3C, ARID4A, ARID4B, ARID5A, ARID5B, ARNT, ARNT2, ARX, ASCL1, ASCL2, ASCL3, ASCL4, ASCL5, ATF1, ATF2, ATF3, ATF4, ATF5, ATF6, ATF6B, ATF7, ATF7-NPFF, ATMIN, ATOH1, ATOH7, ATOH8, BACH1, BACH2, BARHL1, BARHL2, BARX1, BARX2, BATF, BATF2, BATF3, BAZ2A, BAZ2B, BBX, BCL11A, BCL11B, BCL6, BCL6B, BCLAF1, BHLHA15, BHLHA9, BHLHE22, BHLHE23, BHLHE40, BHLHE41, BLZF1, BMAL1, BMAL2, BNC1, BNC2, BSX, CAMTA1, CAMTA2, CAPN15, CARF, CARHSP1, CASZ1, CBFB, CC2D1A, CCDC169-SOHLH2, CCDC88A, CDC5L, CDIP1, CDX1, CDX2, CDX4, CEBPA, CEBPB, CEBPD, CEBPE, CEBPG, CEBPZ, CENPA, CENPS, CENPT, CENPX, CIC, CIZ1, CLOCK, CNBP, CPEB1, CPHXL, CPHXL2, CREB1, CREB3, CREB3L1, CREB3L2, CREB3L3, CREB3L4, CREB5, CREBL2, CREBRF, CREBZF, CREM, CRX, CSDC2, CSDE1, CSRNP1, CSRNP2, CSRNP3, CTCF, CTCFL, CUX1, CUX2, DACH1, DACH2, DBP, DBX1, DBX2, DDIT3, DEAF1, DLX1, DLX2, DLX3, DLX4, DLX5, DLX6, DMBX1, DMRT1, DMRT2, DMRT3, DMRTA1, DMRTA2, DMRTB1, DMRTC1, DMRTC1B, DMRTC2, DMTF1, DNAJC1, DNAJC2, DPRX, DRGX, DUX4, DUXA, DUXB, E2F1, E2F2, E2F3, E2F4, E2F5, E2F6, E2F7, E2F8, E4F1, EBF1, EBF2, EBF3, EBF4, EGR1, EGR2, EGR3, EGR4, EHF, ELF1, ELF2, ELF3, ELF4, ELF5, ELK1, ELK3, ELK4, EMX1, EMX2, EN1, EN2, EOMES, EPAS1, ERF, ERFL, ERG, ESR1, ESR2, ESRRA, ESRRB, ESRRG, ESX1, ETS1, ETS2, ETV1, ETV2, ETV3, ETV3L, ETV4, ETV5, ETV6, ETV7, EVX1, EVX2, FAM170A, FERD3L, FEV, FEZF1, FEZF2, FIGLA, FIZ1, FLI1, FOS, FOSB, FOSL1, FOSL2, FOXA1, FOXA2, FOXA3, FOXB1, FOXB2, FOXC1, FOXC2, FOXD1, FOXD2, FOXD3, FOXD4, FOXD4L1, FOXD4L3, FOXD4L4, FOXD4L5, FOXD4L6, FOXE1, FOXE3, FOXF1, FOXF2, FOXG1, FOXH1, FOXI1, FOXI2, FOXI3, FOXJ1, FOXJ2, FOXJ3, FOXK1, FOXK2, FOXL1, FOXL2, FOXL3, FOXM1, FOXN1, FOXN2, FOXN3, FOXN4, FOXO1, FOXO3, FOXO4, FOXO6, FOXP1, FOXP2, FOXP3, FOXP4, FOXQ1, FOXR1, FOXR2, FOXS1, GABPA, GABPB1, GABPB2, GATA1, GATA2, GATA3, GATA4, GATA5, GATA6, GATAD1, GATAD2A, GATAD2B, GBX1, GBX2, GCFC2, GCM1, GCM2, GFI1, GFI1B, GLI1, GLI2, GLI3, GLI4, GLIS1, GLIS2, GLIS3, GLMP, GMEB1, GMEB2, GON4L, GPBP1, GPBP1L1, GRHL1, GRHL2, GRHL3, GSC, GSC2, GSX1, GSX2, GTF2I, GTF2IRD1, GTF2IRD2, GTF2IRD2B, GTF3A, GZF1, HAND1, HAND2, HBP1, HDX, HELT, HES1, HES2, HES3, HES4, HES5, HES6, HES7, HESX1, HEY1, HEY2, HEYL, HHEX, HIC1, HIC2, HIF1A, HIF3A, HINFP, HIVEP1, HIVEP2, HIVEP3, HLF, HLX, HMBOX1, HMG20A, HMG20B, HMGA1, HMGA2, HMGB1, HMGB2, HMGB3, HMGB4, HMGXB3, HMGXB4, HMX1, HMX2, HMX3, HNF1A, HNF1B, HNF4A, HNF4G, HOPX, HOXA1, HOXA10, HOXA11, HOXA13, HOXA2, HOXA3, HOXA4, HOXA5, HOXA6, HOXA7, HOXA9, HOXB1, HOXB13, HOXB2, HOXB3, HOXB4, HOXB5, HOXB6, HOXB7, HOXB8, HOXB9, HOXC10, HOXC11, HOXC12, HOXC13, HOXC4, HOXC5, HOXC6, HOXC8, HOXC9, HOXD1, HOXD10, HOXD11, HOXD12, HOXD13, HOXD3, HOXD4, HOXD8, HOXD9, HSF1, HSF2, HSF4, HSF5, HSFX1, HSFX2, HSFX3, HSFX4, HSFY1, HSFY2, ID1, ID2, ID3, ID4, IKZF1, IKZF2, IKZF3, IKZF4, IKZF5, INSM1, INSM2, IRF1, IRF2, IRF3, IRF4, IRF5, IRF6, IRF7, IRF8, IRF9, IRX1, IRX2, IRX3, IRX4, IRX5, IRX6, ISL1, ISL2, ISX, JARID2, JAZF1, JDP2, JUN, JUNB, JUND, KHSRP, KIAA1549, KLF1, KLF10, KLF11, KLF12, KLF13, KLF14, KLF15, KLF16, KLF17, KLF18, KLF2, KLF3, KLF4, KLF5, KLF6, KLF7, KLF8, KLF9, KMT2C, KRABD5, L3MBTL1, L3MBTL3, L3MBTL4, LBX1, LBX2, LCOR, LCORL, LEF1, LEUTX, LHX1, LHX2, LHX3, LHX4, LHX5, LHX6, LHX8, LHX9, LIN28A, LIN28B, LITAF, LITAFD, LMX1A, LMX1B, LOC728743, LRRFIP1, LRRFIP2, LTF, LYAR, LYL1, MAEL, MAF, MAF1, MAFA, MAFB, MAFF, MAFG, MAFK, MAX, MAZ, MBD1, MBD2, MBD3, MBD4, MECOM, MECP2, MEF2A, MEF2C, MEF2D, MEIOSIN, MEIS1, MEIS2, MEIS3, MEOX1, MEOX2, MESP1, MESP2, MGA, MIDEAS, MIER1, MIER3, MIS18BP1, MITF, MIXL1, MKX, MLLT10, MLX, MLXIP, MLXIPL, MNT, MNX1, MSC, MSGN1, MSX1, MSX2, MTA1, MTA2, MTA3, MTF1, MXD1, MXD3, MXD4, MXI1, MYB, MYBL1, MYBL2, MYC, MYCL, MYCN, MYEF2, MYF5, MYF6, MYNN, MYOD1, MYOG, MYRF, MYRFL, MYSM1, MYT1, MYT1L, MZF1, NANOG, NANOGNB, NANOGP8, NCOA1, NCOR1, NCOR2, NEUROD1, NEUROD2, NEUROD4, NEUROD6, NEUROG1, NEUROG2, NEUROG3, NFAT5, NFATC1, NFATC2, NFATC3, NFATC4, NFE2, NFE2L1, NFE2L2, NFE2L3, NFIA, NFIB, NFIC, NFIL3, NFIX, NFKB1, NFKB2, NFRKB, NFX1, NFXL1, NFYA, NFYB, NFYC, NHLH1, NHLH2, NKRF, NKX1-1, NKX1-2, NKX2-1, NKX2-2, NKX2-3, NKX2-4, NKX2-5, NKX2-6, NKX2-8, NKX3-1, NKX3-2, NKX6-1, NKX6-2, NKX6-3, NME2, NOBOX, NOTO, NPAS1, NPAS2, NPAS3, NPAS4, NR0B1, NR0B2, NR1D1, NR1D2, NR1H2, NR1H3, NR1H4, NR1I2, NR1I3, NR2C1, NR2C2, NR2E1, NR2E3, NR2F1, NR2F2, NR2F6, NR3C1, NR3C2, NR4A1, NR4A2, NR4A3, NR5A1, NR5A2, NR6A1, NRF1, NRL, NSD2, OLIG1, OLIG2, OLIG3, ONECUT1, ONECUT2, ONECUT3, OSR1, OSR2, OTP, OTX1, OTX2, OVOL1, OVOL2, OVOL3, PARP12, PATZ1, PAX1, PAX2, PAX3, PAX4, PAX5, PAX6, PAX7, PAX8, PAX9, PAXBP1, PBRM1, PBX1, PBX2, PBX3, PBX4, PDX1, PEG3, PGR, PHB1, PHOX2A, PHOX2B, PHTF1, PIAS1, PIAS2, PIAS3, PIAS4, PITX1, PITX2, PITX3, PKNOX1, PKNOX2, PLAG1, PLAGL1, PLAGL2, PLEK, PLSCR1, PMS1, POU1F1, POU2F1, POU2F2, POU2F3, POU3F1, POU3F2, POU3F3, POU3F4, POU4F1, POU4F2, POU4F3, POU5F1, POU5F1B, POU5F2, POU6F1, POU6F2, PPARA, PPARD, PPARG, PRDM1, PRDM10, PRDM11, PRDM12, PRDM13, PRDM14, PRDM15, PRDM16, PRDM2, PRDM4, PRDM5, PRDM6, PRDM8, PRDM9, PREB, PROP1, PROX1, PROX2, PRRX1, PRRX2, PTF1A, PURA, PURB, PURG, RAG1, RARA, RARB, RARG, RAX, RAX2, RBAK, RBCK1, RBPJ, RBPJL, RCOR1, RCOR2, RCOR3, REL, RELA, RELB, REPIN1, RERE, REST, RFX1, RFX2, RFX3, RFX4, RFX5, RFX6, RFX7, RFX8, RFXANK, RHOXF1, RHOXF2, RHOXF2B, RLF, RORA, RORB, RORC, RREB1, RUNX1, RUNX2, RUNX3, RXRA, RXRB, RXRG, SALL1, SALL2, SALL3, SALL4, SAMD11, SATB1, SATB2, SCRT1, SCRT2, SCX, SEBOX, SETBP1, SETDB1, SETDB2, SFPQ, SHOX, SHOX2, SIM1, SIM2, SIX1, SIX2, SIX3, SIX4, SIX5, SIX6, SLC2A4RG, SMAD1, SMAD2, SMAD3, SMAD4, SMAD5, SMAD6, SMAD7, SMAD9, SMARCA1, SMARCAL1, SMARCC1, SMARCC2, SMARCE1, SNAI1, SNAI2, SNAI3, SNAPC4, SOHLH1, SOHLH2, SON, SOX1, SOX10, SOX11, SOX12, SOX13, SOX14, SOX15, SOX17, SOX18, SOX2, SOX21, SOX3, SOX30, SOX4, SOX5, SOX6, SOX7, SOX8, SOX9, SP1, SP100, SP110, SP140, SP140L, SP2, SP3, SP4, SP5, SP6, SP7, SP8, SP9, SPDEF, SPI1, SPIB, SPIC, SPZ1, SREBF1, SREBF2, SRF, SRY, SSRP1, ST18, STAT1, STAT2, STAT3, STAT4, STAT5A, STAT5B, STAT6, SUB1, TADA2A, TADA2B, TAL1, TAL2, TAX1BP1, TBR1, TBX1, TBX10, TBX15, TBX18, TBX19, TBX2, TBX20, TBX21, TBX22, TBX3, TBX4, TBX5, TBX6, TBXT, TCF12, TCF15, TCF19, TCF21, TCF23, TCF24, TCF25, TCF3, TCF4, TCF7, TCF7L1, TCF7L2, TCFL5, TEAD1, TEAD2, TEAD3, TEAD4, TEF, TERB1, TERF1, TERF2, TET2, TFAM, TFAP2A, TFAP2B, TFAP2C, TFAP2D, TFAP2E, TFAP4, TFB1M, TFCP2, TFCP2L1, TFDP1, TFDP2, TFDP3, TFE3, TFEB, TFEC, TGIF1, TGIF2, TGIF2LX, TGIF2LY, THAP1, THAP10, THAP11, THAP12, THAP2, THAP3, THAP4, THAP5, THAP6, THAP7, THAP8, THAP9, THRA, THRB, THYN1, TLX1, TLX2, TLX3, TMF1, TOX, TOX2, TOX3, TOX4, TP53, TP63, TP73, TPRX1, TRERF1, TRPS1, TSC22D1, TSC22D2, TSC22D3, TSC22D4, TSHZ1, TSHZ2, TSHZ3, TTF1, TUB, TULP1, TULP2, TULP3, TULP4, TWIST1, TWIST2, UBP1, UBTF, UBTFL1, UNCX, USF1, USF2, USF3, VAX1, VAX2, VDR, VENTX, VEZF1, VSX1, VSX2, WDHD1, WIZ, WT1, XBP1, XPA, YBX1, YBX2, YBX3, YEATS4, YY1, YY2, ZBED1, ZBED2, ZBED3, ZBED4, ZBED5, ZBED6, ZBTB1, ZBTB10, ZBTB11, ZBTB12, ZBTB14, ZBTB16, ZBTB17, ZBTB18, ZBTB2, ZBTB20, ZBTB21, ZBTB22, ZBTB24, ZBTB25, ZBTB26, ZBTB3, ZBTB32, ZBTB33, ZBTB34, ZBTB35, ZBTB37, ZBTB38, ZBTB39, ZBTB4, ZBTB40, ZBTB41, ZBTB42, ZBTB43, ZBTB44, ZBTB45, ZBTB46, ZBTB47, ZBTB48, ZBTB49, ZBTB5, ZBTB6, ZBTB7A, ZBTB7B, ZBTB7C, ZBTB8A, ZBTB8B, ZEB1, ZEB2, ZFAT, ZFHX2, ZFHX3, ZFHX4, ZFP1, ZFP14, ZFP2, ZFP28, ZFP3, ZFP30, ZFP36L1, ZFP36L2, ZFP37, ZFP41, ZFP42, ZFP57, ZFP62, ZFP64, ZFP69, ZFP69B, ZFP82, ZFP90, ZFP91, ZFP92, ZFPM1, ZFPM2, ZFTA, ZFX, ZFY, ZGLP1, ZGPAT, ZHX1, ZHX2, ZHX3, ZIC1, ZIC2, ZIC3, ZIC4, ZIC5, ZIK1, ZIM2, ZIM3, ZKSCAN1, ZKSCAN2, ZKSCAN3, ZKSCAN4, ZKSCAN5, ZKSCAN7, ZKSCAN8, ZMIZ1, ZMIZ2, ZNF10, ZNF100, ZNF101, ZNF107, ZNF112, ZNF114, ZNF12, ZNF121, ZNF124, ZNF132, ZNF133, ZNF134, ZNF135, ZNF136, ZNF138, ZNF14, ZNF140, ZNF141, ZNF142, ZNF143, ZNF146, ZNF148, ZNF154, ZNF155, ZNF157, ZNF16, ZNF160, ZNF165, ZNF169, ZNF17, ZNF174, ZNF175, ZNF177, ZNF18, ZNF180, ZNF181, ZNF182, ZNF184, ZNF189, ZNF19, ZNF195, ZNF197, ZNF2, ZNF20, ZNF200, ZNF202, ZNF205, ZNF207, ZNF208, ZNF211, ZNF212, ZNF213, ZNF214, ZNF215, ZNF217, ZNF219, ZNF22, ZNF221, ZNF222, ZNF223, ZNF224, ZNF225, ZNF226, ZNF227, ZNF229, ZNF23, ZNF230, ZNF232, ZNF233, ZNF234, ZNF235, ZNF236, ZNF239, ZNF24, ZNF248, ZNF25, ZNF250, ZNF251, ZNF253, ZNF254, ZNF256, ZNF257, ZNF26, ZNF260, ZNF263, ZNF264, ZNF266, ZNF267, ZNF268, ZNF273, ZNF274, ZNF275, ZNF276, ZNF277, ZNF28, ZNF280A, ZNF280B, ZNF280C, ZNF280D, ZNF281, ZNF282, ZNF283, ZNF284, ZNF285, ZNF286A, ZNF287, ZNF292, ZNF296, ZNF3, ZNF30, ZNF300, ZNF302, ZNF304, ZNF311, ZNF316, ZNF317, ZNF318, ZNF319, ZNF32, ZNF320, ZNF322, ZNF324, ZNF324B, ZNF326, ZNF329, ZNF331, ZNF333, ZNF334, ZNF335, ZNF337, ZNF33A, ZNF33B, ZNF34, ZNF341, ZNF343, ZNF345, ZNF347, ZNF35, ZNF350, ZNF354A, ZNF354B, ZNF354C, ZNF358, ZNF362, ZNF366, ZNF367, ZNF37A, ZNF382, ZNF383, ZNF384, ZNF385A, ZNF385B, ZNF391, ZNF394, ZNF395, ZNF396, ZNF397, ZNF398, ZNF404, ZNF407, ZNF408, ZNF41, ZNF410, ZNF414, ZNF415, ZNF416, ZNF417, ZNF418, ZNF419, ZNF420, ZNF423, ZNF425, ZNF426, ZNF429, ZNF43, ZNF430, ZNF431, ZNF432, ZNF433, ZNF436, ZNF438, ZNF439, ZNF44, ZNF440, ZNF441, ZNF442, ZNF443, ZNF444, ZNF445, ZNF446, ZNF449, ZNF45, ZNF454, ZNF460, ZNF461, ZNF462, ZNF467, ZNF468, ZNF469, ZNF470, ZNF471, ZNF473, ZNF479, ZNF48, ZNF480, ZNF483, ZNF484, ZNF485, ZNF486, ZNF487, ZNF488, ZNF490, ZNF491, ZNF492, ZNF493, ZNF496, ZNF497, ZNF500, ZNF501, ZNF502, ZNF503, ZNF506, ZNF507, ZNF510, ZNF511, ZNF512, ZNF512B, ZNF513, ZNF514, ZNF516, ZNF517, ZNF518A, ZNF518B, ZNF519, ZNF521, ZNF524, ZNF525, ZNF526, ZNF527, ZNF528, ZNF529, ZNF530, ZNF532, ZNF534, ZNF536, ZNF540, ZNF541, ZNF543, ZNF544, ZNF546, ZNF547, ZNF548, ZNF549, ZNF550, ZNF551, ZNF552, ZNF554, ZNF555, ZNF556, ZNF557, ZNF558, ZNF559, ZNF559-ZNF177, ZNF560, ZNF561, ZNF562, ZNF563, ZNF564, ZNF565, ZNF566, ZNF567, ZNF568, ZNF569, ZNF57, ZNF570, ZNF571, ZNF572, ZNF573, ZNF574, ZNF575, ZNF576, ZNF577, ZNF578, ZNF579, ZNF580, ZNF581, ZNF582, ZNF583, ZNF584, ZNF585A, ZNF585B, ZNF586, ZNF587, ZNF587B, ZNF589, ZNF592, ZNF594, ZNF595, ZNF596, ZNF597, ZNF599, ZNF600, ZNF605, ZNF606, ZNF607, ZNF608, ZNF609, ZNF610, ZNF611, ZNF613, ZNF614, ZNF615, ZNF616, ZNF618, ZNF619, ZNF620, ZNF621, ZNF622, ZNF623, ZNF624, ZNF625, ZNF626, ZNF627, ZNF628, ZNF629, ZNF630, ZNF639, ZNF641, ZNF644, ZNF646, ZNF648, ZNF649, ZNF652, ZNF653, ZNF654, ZNF655, ZNF658, ZNF66, ZNF660, ZNF662, ZNF664, ZNF665, ZNF667, ZNF668, ZNF669, ZNF670, ZNF671, ZNF672, ZNF674, ZNF675, ZNF676, ZNF677, ZNF678, ZNF679, ZNF680, ZNF681, ZNF682, ZNF683, ZNF684, ZNF687, ZNF688, ZNF689, ZNF69, ZNF691, ZNF692, ZNF695, ZNF696, ZNF697, ZNF699, ZNF7, ZNF70, ZNF700, ZNF701, ZNF704, ZNF705A, ZNF705B, ZNF705D, ZNF705G, ZNF706, ZNF707, ZNF708, ZNF709, ZNF71, ZNF710, ZNF711, ZNF713, ZNF714, ZNF716, ZNF717, ZNF718, ZNF721, ZNF722, ZNF723, ZNF724, ZNF726, ZNF727, ZNF728, ZNF729, ZNF730, ZNF732, ZNF735, ZNF736, ZNF737, ZNF74, ZNF740, ZNF746, ZNF747, ZNF749, ZNF750, ZNF75A, ZNF75D, ZNF76, ZNF761, ZNF763, ZNF764, ZNF765, ZNF766, ZNF768, ZNF77, ZNF770, ZNF771, ZNF772, ZNF773, ZNF774, ZNF775, ZNF776, ZNF777, ZNF778, ZNF780A, ZNF780B, ZNF782, ZNF783, ZNF784, ZNF785, ZNF786, ZNF787, ZNF789, ZNF79, ZNF790, ZNF791, ZNF792, ZNF793, ZNF799, ZNF8, ZNF80, ZNF800, ZNF805, ZNF808, ZNF81, ZNF813, ZNF814, ZNF816, ZNF821, ZNF823, ZNF827, ZNF829, ZNF83, ZNF831, ZNF835, ZNF836, ZNF837, ZNF84, ZNF841, ZNF844, ZNF845, ZNF846, ZNF85, ZNF850, ZNF852, ZNF853, ZNF860, ZNF865, ZNF875, ZNF878, ZNF879, ZNF880, ZNF888, ZNF891, ZNF892, ZNF90, ZNF91, ZNF92, ZNF93, ZNF98, ZNF99, ZNFX1, ZSCAN1, ZSCAN10, ZSCAN12, ZSCAN16, ZSCAN18, ZSCAN2, ZSCAN20, ZSCAN21, ZSCAN22, ZSCAN23, ZSCAN25, ZSCAN26, ZSCAN29, ZSCAN30, ZSCAN31, ZSCAN32, ZSCAN4, ZSCAN5A, ZSCAN5B, ZSCAN5C, ZSCAN9, ZXDA, ZXDB, ZXDC, ZZZ3
Column: 41598_2025_86114_MOESM2_ESM.xlsx-SFARI_RBP_TF_gene_list-Unnamed_5

Genes (104): ADCYAP1, AFF1, ALDH3B2, ANKRD33B, ARHGDIG, ASIC4, ATF3, BMPER, BTN2A2, C1QTNF1, CACNA1G, CCND2, CDA, CDH3, CHRNA6, CLEC18A, COL11A2, COL2A1, CPLX3, CRABP1, CREB5, CRH, CYP2S1, DLK1, E2F1, ESRRG, F5, FGF11, FKBP5, FNDC9, FRZB, FSTL4, GABRA3, GABRR2, GDF11, GDPD2, GLRA3, GPR153, GRP, HCRTR1, HES7, HHIPL1, HJV, HMGB3, HTR1A, IGFBP2, IRAK1, KLF2, KLK6, KRT18, KRT8, L3MBTL1, LPL, LRG1, LRRC55, MCEMP1, MECP2, MME, MYH7, NECAB3, NPAS1, NPBWR1, NXPH3, NXPH4, OPRK1, OXTR, PALM3, PAPPA2, PATJ, PBX3, PCDH12, PKD2L1, POSTN, PPM1J, PRPH, PRSS22, PTH2R, RBM3, RBMS3, RCOR2, ROBO3, RORA, RUNX2, S100A9, SCN3B, SCN7A, SCO2, SDK1, SEMA5A, SERPINB8, SLC27A3, SLC5A5, SSC5D, SSTR1, STC1, STC2, SYT2, TAC1, TAFA3, TMEM158, TNNC1, TSHZ1, VGF, VWA5B1
Column: 41598_2025_86114_MOESM3_ESM.xlsx-mmu_DEG_Occurrence-DEG

Paper: PMC11754816 (part 2 of 3)
